Paper: PMC4760112
Source: Rummagene, which extracts columns of genes from supplementary tables. Genes are given as human symbols even where the study used another organism, and not in the table's order.

Column: v1.xml-Table_1-Isoform
Genes (11): SLC2A1 SLC2A11 SLC2A12 SLC2A13 SLC2A14 SLC2A2 SLC2A3 SLC2A4 SLC2A5 SLC2A6 SLC2A7

Column: v1.xml-Table_1-Gene_name
Genes (14): SLC2A1 SLC2A10 SLC2A11 SLC2A12 SLC2A13 SLC2A14 SLC2A2 SLC2A3 SLC2A4 SLC2A5 SLC2A6 SLC2A7 SLC2A8 SLC2A9
